Paper: PMC3459979
Gene lists read by software from the paper's tables and supplementary files (Rummagene). Names were converted to human gene symbols, whatever the organism studied; row order is not kept.

Column: pgen.1002962.s004.xlsx-SI_Dataset_S3_domestication_rel-gene_name
Caption: 3.0. Similar expression of these 150 genes in domesticated compared to wild animals (see **Dataset S4**)  Domestication-related genes.(XLSX)  Click here for additional data file
Genes (135): ABHD12B, ABHD18, ABLIM1, ACKR1, ACO2, ADAM19, ADAMTS2, ADGRG6, AGPS, ANKRD39, ANO5, ANTXR2, AP3M1, AP5M1, ARB2A, ARL15, ARRDC4, ATL3, B3GLCT, BBS10, BRMS1L, C1S, CACNB3, CALCRL, CARF, CCDC50, CCDC82, CDH7, CDKN2D, CFAP210, CHST1, COBLL1, COL14A1, CPXM2, CROT, CSDC2, CTSO, CYP1B1, DNAAF1, DNAJB14, EEA1, ELP1, ENDOG, EXOC5, EXOSC7, FAM131B, FKBP4, FLT4, FREM2, GABRG1, GIT1, GLS2, GNA13, GNG11, HMGCR, HMGCS1, HSF1, ITGA6, ITGAL, KCNH3, KCNT2, KYAT1, LIMK2, LRRC7, LYN, METRNL, MGAT4C, MOB1A, MRPL2, MRPS35, MTMR10, MYO1B, NECTIN3, NFKBIA, NMRK1, NOD1, NUDCD3, ODR4, OGDHL, OGFRL1, OLFML2B, ORC3, OXCT1, PAG1, PANK3, PDK4, PEX3, PIK3AP1, PLOD2, POGLUT2, POSTN, PROM1, PTK2B, RAB3C, RAB8B, RALGPS2, RHBDL3, RNF138, SAMD8, SGCE, SLC25A53, SLC35B3, SLC9B2, SNX13, SNX7, SOCS4, SOX6, SPATA20, SPRYD3, SRA1, ST7L, STON2, SUCO, SWT1, TBC1D5, TBX3, TCF12, TGDS, TLR3, TMA16, TMEM135, TMEM144, TMEM216, TOM1L1, TOP2B, TP53INP1, TRUB1, TTF1, UBA6, VPS16, WFS1, WIPF3, YPEL4, ZNF280B, ZSCAN29

Column: pgen.1002962.s002.xlsx-Dog-Associated_Gene_Name
Caption: number of DE genes, gene names are omitted for the guinea pig comparison. See **Dataset S2**  Differentially expressed genes.(XLSX)  Click here for additional data file
Genes (15): AP5Z1, ARRDC2, CD180, CHL1, CLXN, COL14A1, DDIT4, ITGAX, LYPD6, MRI1, SHISA3, SOX6, TDRD12, TKTL1, VSIR

Column: pgen.1002962.s002.xlsx-Pig-Associated_Gene_Name
Caption: number of DE genes, gene names are omitted for the guinea pig comparison. See **Dataset S2**  Differentially expressed genes.(XLSX)  Click here for additional data file
Genes (61): ACAT2, ADGRF5, AGMO, ANXA13, ASB1, ATP10A, BFSP2, CA2, CCNB2, CCNB3, CDHR1, CKAP2, COL3A1, COMP, CPVL, CPXM1, DLGAP5, FAM114A1, GLIPR2, GLUL, GPR17, GRK4, HMGCS1, HOXB8, HTATIP2, IAPP, IL17RB, IL21R, KIF11, KIT, KRT14, LIMS2, LIPM, LPAR2, LTBP3, MAST3, MDK, MOV10, MSMB, MT-CYB, MT-ND5, MT-ND6, MVK, NEURL2, NWD1, PI15, PLEKHA4, PMM1, PRCP, RAI14, RASGRP3, RHBDL2, RPE65, RPH3A, SARDH, SFTPA1, SLC14A1, SLC5A4, SPACA3, TNC, ZDHHC9

Column: pgen.1002962.s002.xlsx-Rabbit-Associated_Gene_Name
Caption: number of DE genes, gene names are omitted for the guinea pig comparison. See **Dataset S2**  Differentially expressed genes.(XLSX)  Click here for additional data file
Genes (17): ACSBG2, C7, CBLN3, CDH23, FNDC1, GP2, HAO2, KCTD14, KLK5, MYO5C, MYOM1, NPHS1, PDILT, PPL, SDR39U1, STYXL1, VKORC1

Column: pgen.1002962.s002.xlsx-Guineapig-Associated_Gene_Name
Caption: number of DE genes, gene names are omitted for the guinea pig comparison. See **Dataset S2**  Differentially expressed genes.(XLSX)  Click here for additional data file
Genes (1130): A4GALT, AARS2, AASDH, ABCB10, ABCC12, ABCD4, ABHD12B, ABHD14A, ABHD5, ABRAXAS1, ACACB, ACADS, ACCS, ACER2, ACOT12, ACOT9, ACP2, ACSM5, ACTL8, ADAM32, ADAMTS16, ADAMTS17, ADAMTS3, ADAP2, ADCY10, ADCY7, ADGRG6, ADH5, ADSS2, AFG2A, AFMID, AGA, AGBL4, AGT, AGTRAP, AK3, ALDH1A1, ALDH3A2, ALDH5A1, ALDH7A1, ALDH8A1, ALDH9A1, ALKAL2, ALOX12, ALOX15, ALOX5AP, ALS2CL, AMPD3, AMZ1, ANKAR, ANKEF1, ANKMY1, ANKRD1, ANKRD29, ANKRD33B, ANKRD35, ANKRD37, ANKRD39, ANKRD54, ANTXR1, ANXA1, ANXA10, ANXA11, ANXA2, ANXA4, ANXA6, AP5M1, AP5S1, APOA1, AQP5, ARAP3, ARHGAP17, ARID3C, ARL16, ARL9, ARMC10, ARMC9, ARMH1, ARSB, ART5, ASB10, ASB13, ASCL2, ASNSD1, ASPA, ATG10, ATP10B, ATP13A5, ATP2C2, ATP5MJ, ATP6V0E2, AVIL, AVPR1B, B3GNT3, B9D2, BAG1, BAG3, BAIAP2L1, BAIAP2L2, BAIAP3, BCHE, BCO1, BDH1, BEAN1, BEND6, BEST1, BGN, BKGD, BLK, BLVRA, BOK, BPNT1, BRCA2, BRIP1, BTG4, C12orf43, C12orf60, C14orf93, C17orf67, C1QB, C1QTNF5, C1orf159, C22orf15, C2orf80, C2orf81, C3orf49, C4BPB, C5, C8G, C9orf85, CA8, CABP5, CALB1, CALCB, CALHM3, CAPN8, CAPS, CARD11, CARS1, CARS2, CASP14, CASP8, CASR, CATSPERB, CAVIN3, CAVIN4, CBFA2T3, CCDC14, CCDC154, CCDC171, CCDC24, CCDC39, CCDC69, CCDC73, CCDC8, CCDC80, CCKBR, CCL14, CCN4, CCNA1, CCNB2, CCND2, CCR6, CD109, CD247, CD320, CD36, CD44, CD6, CD74, CDC23, CDC25B, CDC42SE2, CDC7, CDH1, CDHR3, CDHR5, CDK20, CDKN2A, CDO1, CDR2L, CDSN, CENPC, CENPM, CENPO, CENPW, CEP104, CEP57L1, CEP97, CETP, CFAP100, CFAP210, CFAP276, CFAP300, CFAP54, CFAP58, CFAP74, CFAP92, CFAP95, CFI, CHLSN, CHRDL2, CHRNA3, CHRNA6, CHST3, CHUK, CIDEA, CIMAP1A, CIMIP2C, CKAP4, CLDN7, CLEC4G, CLIC3, CLN5, CLSPN, COA7, COA8, COG7, COL11A2, COL16A1, COL20A1, COL22A1, COL23A1, COL24A1, COL28A1, COL4A3, COL6A2, COL9A1, COL9A2, COLEC11, COQ8B, CORIN, COTL1, COXFA4L3, CP, CPA2, CPNE5, CPNE7, CPOX, CRACDL, CRACR2A, CRB2, CREB3L4, CREG1, CRHR1, CRHR2, CRISPLD1, CROCC, CRX, CRYBG2, CSF3R, CSGALNACT2, CSRP3, CTH, CTHRC1, CTLA4, CYB561A3, CYP39A1, CZIB, D2HGDH, DAAM2, DACT3, DAPP1, DAW1, DAZAP1, DCLK3, DCLRE1C, DDRGK1, DDX1, DDX39A, DDX59, DDX60, DEPDC1, DEPP1, DGKA, DGLUCY, DHDH, DISP3, DKK3, DLGAP5, DLL3, DNAAF11, DNAH1, DNAH11, DNAH8, DNAH9, DNAI1, DNAI4, DNAJA4, DNAJC27, DND1, DNMBP, DOCK11, DOCK8, DOK7, DRAM1, DRC1, DRC2, DRC8, DRD5, DSC2, DSG1, DSPP, DTNB, DUOXA2, DUSP23, DYRK1B, ECEL1, ECI2, ECRG4, EDNRB, EEF1E1, EEFSEC, EFCAB7, EFCC1, EGF, EGFL6, EHF, EIF2AK2, EIF2B3, ELAC2, ELMO3, EML6, ENDOG, ENDOV, EPB41L5, EPHA8, EPHX3, EPOR, EPS8L1, ERBB2, ERMAP, ERN2, ETAA1, ETNPPL, EXO5, EXOSC2, EYA1, F2, FABP4, FADS6, FAM107A, FAM110A, FAM117A, FAM167A, FAM167B, FANCM, FASTKD1, FASTKD3, FBLN1, FBN2, FBXL13, FBXO36, FBXO6, FBXW12, FCER2, FCMR, FHAD1, FHDC1, FIRRM, FLACC1, FLT4, FMO3, FMOD, FOLH1, FOSL1, FRAS1, FREM1, FRMPD1, FYCO1, FZD2, GADD45GIP1, GALNT12, GALNT8, GALNTL5, GALR3, GAS2, GBGT1, GBP6, GCNT3, GDE1, GDF1, GDF9, GFAP, GFRA3, GFRA4, GFUS, GHITM, GLB1L3, GLDN, GLMN, GLRX2, GLTPD2, GLYCTK, GNB1L, GNB4, GOLT1B, GP9, GPANK1, GPN2, GPN3, GPNMB, GPR152, GPR45, GPR83, GRB14, GREB1, GRM4, GSDME, GSN, GSTK1, GSTM2, GUCA1B, GULP1, H1-7, H2BC18, HAPLN3, HDC, HDHD2, HEG1, HEMK1, HENMT1, HEPACAM, HEXA, HFM1, HGSNAT, HIBCH, HIF3A, HINT2, HK3, HLTF, HMGCL, HMGCLL1, HMGCS1, HMMR, HNF1A, HOGA1, HOPX, HPS3, HPS6, HROB, HSD17B14, HSPB8, HSPB9, HYAL3, ICE2, ID3, IDH1, IFIT5, IFNAR1, IFNAR2, IFNGR2, IFT25, IFT74, IFTAP, IGFBP2, IGFBP6, IGFN1, IGSF10, IL12RB1, IL12RB2, IL1R1, IL22RA1, IMPA2, IMPACT, INF2, INPP5E, INTS12, IQCN, IRAK4, IRX6, ISLR, ISM1, ISYNA1, ITGA11, ITGA5, ITGA6, ITGA8, ITGAX, ITGB1BP1, ITGB2, ITIH5, ITK, ITPA, IZUMO2, IZUMO4, JAML, JHY, JMJD4, KATNAL2, KAZALD1, KCNAB1, KCNS1, KDM8, KDR, KERA, KHK, KIAA0930, KIAA1614, KIF11, KIF17, KIF19, KIF25, KIF27, KIF6, KIRREL2, KIRREL3, KL, KLHL21, KLK10, KLK13, KLRG1, KPTN, KRI1, KYAT3, KYNU, L3MBTL2, LAMA1, LAMC2, LCAT, LCP1, LCT, LCTL, LGALS12, LGALS3, LGALS3BP, LGR6, LHFPL7, LINGO3, LIPA, LIPH, LIPK, LIPM, LMLN, LMO2, LNX1, LOXL4, LPAR1, LPCAT2, LRIT1, LRP2BP, LRRC2, LRRC34, LRRC3B, LRRC40, LRRC75A, LRRIQ4, LRWD1, LSP1, LSS, LTF, LTN1, LYN, LYSMD4, LZTS2, MAD2L2, MAEL, MAGIX, MAJIN, MALL, MAMDC4, MAN2A2, MAN2C1, MAP2K6, MAPDA, MAPK3, MAPK8IP1, MARF1, MATN1, MATN3, MC3R, MCAT, MCM2, MCPH1, MDH1B, ME1, MED24, MED31, MED6, MEDAG, MEGF6, MELTF, MEP1A, MEST, METTL15, METTL23, MFAP4, MGAM, MGMT, MGP, MICU2, MIMS2, MINDY4, MIS18A, MKLN1, MKNK1, MKX, MLC1, MLYCD, MMRN1, MMUT, MOK, MORN2, MPIG6B, MPL, MPO, MPP3, MPZL2, MRC2, MRE11, MRGPRF, MRM1, MRPL33, MRPL37, MRPL38, MRPL41, MRPL43, MRPL48, MRPS23, MRPS24, MSC, MSMO1, MSMP, MSN, MSRB2, MT-ND3, MT-ND6, MTFMT, MTNAP1, MUSK, MVD, MVP, MXRA7, MXRA8, MYADM, MYB, MYBPC3, MYBPHL, MYCN, MYO15A, MYO1H, MYO7A, MYOM1, MYOM2, MYOM3, NAGLU, NAGS, NBEAL2, NCAM2, NEBL, NEIL2, NEIL3, NEK10, NEU1, NEU3, NHERF2, NIPSNAP3A, NKD2, NLRP3, NME9, NMNAT3, NMUR2, NPHP4, NPNT, NQO2, NR2C1, NR5A1, NT5DC3, NT5E, NTPCR, NUP133, NUP210, NUP42, NUPR1, NXNL2, OAF, OARD1, OAS3, OCA2, ODAD2, ODF1, OIT3, OLFML1, OR13J1, OR2B11, OR51E1, ORAI1, OSMR, OTOF, OTOP2, OXCT1, P2RX3, P2RX6, P2RY11, P3H3, PALLD, PALM3, PAOX, PAPLN, PAQR7, PARP10, PARP4, PARP9, PAX2, PCDH20, PCDHAC1, PCGF2, PCNX4, PCOLCE, PCSK9, PCYOX1L, PDCD2, PDE6A, PDGFRL, PDK1, PDLIM4, PELI3, PER3, PFAS, PGAM2, PGLYRP2, PHF11, PHKG1, PHLDA3, PHYH, PIEZO2, PIGL, PIGT, PIH1D2, PIMREG, PIR, PIWIL4, PKD2L1, PKHD1L1, PKIG, PKP3, PLA2G4A, PLA2G5, PLAAT5, PLAT, PLCE1, PLD5, PLEK, PLIN1, PLK4, PLOD1, PLP2, PMEL, PMS2, PNCK, PNKD, PNMT, PODXL, POLD2, POLG2, POLI, POLK, POLN, POU2AF3, POU6F1, PPA2, PPIL3, PPP1R27, PPP1R36, PPP2R1B, PRC1, PRCP, PRDM13, PRDX6, PRELP, PRKCQ, PRND, PROC, PROCA1, PRODH, PROM1, PRPF31, PRPS2, PRR22, PRR3, PRRG4, PRSS38, PSMC3IP, PSMG3, PTCD2, PTGDS, PTGER2, PTPN3, PTPRC, PTPRCAP, PTPRQ, PTRHD1, PXMP2, PYGM, PYY, QNG1, QPCT, QRICH2, QRSL1, RAB11FIP1, RAB32, RAB3IL1, RABEPK, RAD50, RANBP3L, RASD1, RASSF9, RBM11, RBMX2, RBP1, RBP4, RBP5, RBPJL, RDM1, REC8, RFC2, RFTN2, RGP1, RGR, RGS20, RHBDD2, RHBDF2, RIGI, RIN1, RINL, RIOX2, RIPK4, RIPPLY3, RNF25, RNH1, RNPEP, ROBO1, RP1L1, RPA1, RPAP1, RPGRIP1L, RPL11, RPL21, RPL26L1, RPP25, RPRML, RPS10, RPS14, RPUSD2, RRAGB, RSPH1, RSPO2, RTKN, RTTN, RUNDC3A, S100A1, S100A16, S100A3, S100A4, S100A5, S100P, SACK1C, SAMM50, SARDH, SARM1, SARS2, SBDS, SCARB2, SCN9A, SCNN1D, SCRN1, SCTR, SDF2L1, SDR16C5, SDR42E1, SDR9C7, SEC31B, SERGEF, SERHL2, SERINC5, SFRP2, SFT2D2, SGCA, SGO2, SH2D3A, SH3BGR, SH3PXD2B, SH3TC1, SHISA7, SHMT1, SI, SIAE, SIGLEC1, SIX2, SKIC2, SLC13A1, SLC14A1, SLC16A14, SLC17A6, SLC19A2, SLC1A5, SLC20A2, SLC22A6, SLC25A19, SLC25A47, SLC26A7, SLC26A8, SLC27A2, SLC27A3, SLC29A4, SLC2A9, SLC36A3, SLC37A3, SLC38A5, SLC39A6, SLC43A1, SLC44A3, SLC44A4, SLC46A1, SLC46A3, SLC48A1, SLC49A3, SLC4A11, SLC52A3, SLC6A12, SLC6A13, SLC6A16, SLC6A19, SLC7A4, SLC8B1, SLC9A2, SLCO1A2, SLCO1C1, SLCO4A1, SLF1, SMIM8, SMPD1, SMPDL3A, SMPDL3B, SMTNL1, SNAPC1, SNAPC5, SNCG, SNUPN, SNX4, SOAT2, SOSTDC1, SOWAHC, SPACDR, SPATA18, SPATA20, SPATA2L, SPATA4, SPATA9, SPATS1, SPHK1, SPIDR, SPMIP4, SPMIP6, SPOUT1, SPTBN5, SRMS, SRR, ST6GALNAC1, ST8SIA6, STAB2, STAMBPL1, STEAP4, STK10, STK17B, STK36, STRA6, STX3, SVEP1, SWSAP1, SYCP1, SYCP2, SYNJ2, SYNPO2, SYT13, SYTL1, SYTL4, TAF1B, TANC1, TAP1, TARS3, TASL, TBC1D8, TBCK, TCAP, TDO2, TDRD1, TDRD9, TDRKH, TEAD4, TEC, TEKT1, TEKTL1, TEX264, TEX36, TEX9, TGM4, TGM5, THBS3, THNSL2, THPO, THSD4, THUMPD2, TINAGL1, TJAP1, TLL1, TLR2, TM4SF18, TMCO4, TMEM108, TMEM119, TMEM144, TMEM161B, TMEM256, TMEM266, TMEM270, TMEM37, TMEM44, TMEM82, TMEM98, TMPRSS11D, TMPRSS9, TNFRSF11B, TNFRSF19, TNFRSF9, TNMD, TNNI1, TNXB, TOP6BL, TOR4A, TPCN1, TPD52L1, TPPP2, TPRA1, TRAF5, TRAPPC3L, TRIM63, TRIM65, TRIQK, TRMT11, TRPA1, TRPM2, TRPM3, TRPT1, TRPV3, TSEN15, TSPAN1, TSPAN17, TSR1, TSR3, TSSK4, TTC12, TTC24, TTC34, TTC38, TTC39B, TTC6, TTC8, TUBA3D, TUBGCP2, TULP2, TXNRD3, UBAC2, UFL1, UGDH, ULK4, UMODL1, UMPS, UNC45A, UPK1A, UPK1B, UPK3B, UQCC1, UQCC6, URB1, UROS, USH1G, USP44, USP50, UTP18, UTS2R, VAMP5, VAMP8, VCAM1, VDR, VEPH1, VIP, VIT, VRK3, VWA3B, VWA5A, VWA7, VWCE, WARS2, WDPCP, WDR17, WDR18, WDR3, WDR72, WDR89, WDSUB1, WFIKKN1, WNT7B, WNT9B, XDH, XRCC2, XRCC4, XYLB, XYLT2, YEATS2, YIPF1, YIPF7, ZAP70, ZC2HC1C, ZC3H7A, ZDHHC19, ZFP2, ZFP57, ZIC2, ZMYND10, ZMYND12, ZNF142, ZNF317, ZNF341, ZNF639, ZNF839, ZNHIT3, ZRANB3, ZSWIM2, ZWINT
